Source: Rummagene, which extracts columns of genes from supplementary tables. Genes are given as human symbols even where the study used another organism, and not in the table's order.

Genes (267): CYP27A1 SUCLA2 MT-ND6 NDUFA6 TRMT5 TWNK LONP1 FBXL4 MRPS28 NDUFA8 PCCA GFER CYC1 BOLA3 HADH USP18 ISCA1 NGLY1 TP53 FH COA8 HADHA ECHS1 SLC37A4 PITRM1 DNAJC19 PYGL GATC GOT2 HAGH MIPEP LIPT2 NDUFA12 PNKD SLC25A26 LARS1 COX15 DLD UQCRQ TIMM50 NDUFB9 COX14 NDUFAF3 MRPS14 RARS1 PDSS1 SDHA SLC25A42 MLYCD GFM1 COX4I1 C1QBP OCRL PCK1 SYNJ1 FOXRED1 MT-ND5 BCKDHA NDUFAF6 TKFC SLC25A13 DBT NDUFS1 LIPT1 MRPS7 NDUFA2 HADHB PER2 MT-ND1 COX16 OGDH SQOR HMGCL BCKDHB NUBPL LDHAL6B DARS2 AGK EARS2 COQ2 TARS2 MT-CO2 MECP2 NDUFAF5 GATB PDHA1 MDH2 LIAS LDHB TUFM PFKFB2 ACAT2 TANGO2 UQCC3 NDUFA1 NDUFB8 SLC19A3 SLC25A21 PARK7 SLC25A4 CA5A TRMT10C PMPCA CHCHD10 TIGAR NDUFAF8 NFS1 SCO1 G6PC1 PHKA2 NDUFS8 NDUFS4 NDUFV2 COX5A COX8A MT-ND4 POLG2 HIBCH RRM2B HIF1A GYS2 NDUFB3 GFM2 TPK1 COQ9 ALDOB SDHD HPDL RARS2 NDUFA10 SCO2 PDSS2 COQ4 NDUFB11 TK2 MT-ND3 PMPCB ISCU NDUFC2 TAFAZZIN YARS1 COXFA4 TSFM PDHX DNM1L RNASEH1 SERAC1 SLC7A7 AARS2 ATAD3A NDUFAF2 TRNT1 NAXE FBP1 PDP1 LRPPRC COQ8A HS6ST2 MT-CYB NADK2 MRPL12 SFXN4 ATP5F1D NARS2 NDUFA11 MRPS22 HSD17B10 POLG SLC25A19 NDUFS2 ATPAF2 COX6B1 COX20 NDUFS6 PPM1B NFU1 MT-ND2 FASTKD2 KARS1 COX10 TIMM22 QRSL1 CAMKMT NDUFS3 UQCRFS1 MRPL3 LDHC PUS1 NDUFA9 ETHE1 TRMU ACTN3 SURF1 FDX2 NDUFB10 BCS1L YARS2 TMEM70 ATP5F1E SLC25A10 SLC13A5 SLC25A3 MTFMT PDHB TIMMDC1 LDHD LYRM4 NDUFV1 COA6 TMEM126B MT-ATP6 NDUFAF4 CARS2 PCCB PLPBP LDHA NDUFS7 UQCRB TXN2 SLC25A12 ACAT1 CLPB SUCLG1 PREPL MRPS16 WARS2 DLAT ELAC2 NDUFA13 SDHB PHKG2 PET100 HTRA2 UQCRC2 IBA57 PNPO FARS2 SOD1 PC AIFM1 GTPBP3 DGUOK PET117 MPC1 TYMP PNPT1 ACAD9 MT-CO1 LYRM7 MRPL44 TACO1 GATM SLC3A1 NDUFAF1 MT-CO3 RYR1 LARS2 MICOS13 COX6A2 PNPLA8 RMND1 MTO1 MPV17 ALDH7A1 MTRFR MRPS34 ADAMTS13
Column: Table1.DOCX-1-gene
Caption: Click here for additional data file

Paper: PMC9579365
